Gene lists read by software from the paper's tables and supplementary files (Rummagene). Names were converted to human gene symbols, whatever the organism studied; row order is not kept.

Genes (12): SERPINE1 PPARA TOP1 PPARG CSNK2A1 NFKB1 CSNK2A2 SLC2A1 NOS3 NFE2L2 CA9 PTGS1
Column: ijms-26-11980.nxml-Table_1-Target; ijms-26-11980.nxml-Table_2-Core_Target

Paper: PMC12732694
